Paper: PMC8190596 (part 2 of 2)
Gene lists read by software from the paper's tables and supplementary files (Rummagene). Names were converted to human gene symbols, whatever the organism studied; row order is not kept.

Column: mmc2.xlsx-RUNX1_mut-RUNX1_mut
Caption: Data S1. List of all down- and upregulated genes in order of significance
Genes (1512): AAMDC, ABCA3, ABCA7, ABCB10, ABCD1, ABHD12, ABLIM1, ABO, ACAA2, ACAD8, ACAP1, ACAT2, ACCS, ACP5, ACSF2, ACSL4, ACSS2, ACTB, ACTN1, ACTN4, ACTR6, ACVR2B, ADAMTS17, ADAT2, ADCY3, ADCY6, ADGRA2, ADGRG1, AFAP1L1, AFAP1L2, AFF2, AGAP1, AGPAT1, AHNAK, AIF1, AK4, AKAP13, AKNA, AKT2, AKT3, ALCAM, ALDH1A2, ALDH3A2, ALDH3B1, ALDOA, ALDOC, ALG10B, ALPK1, AMD1, AMPD2, ANGPTL6, ANK2, ANK3, ANKRD36B, ANPEP, ANXA1, ANXA11, ANXA6, AP1M2, AP2M1, APBA2, APBB1IP, APBB2, APLP1, APOBEC3F, APOBR, APOL1, APOL3, AQP1, ARHGAP22, ARHGAP24, ARHGAP26, ARHGAP29, ARHGEF7, ARHGEF9, ARID3A, ARID3B, ARID5A, ARID5B, ARL15, ARMC3, ARPC1B, ARRDC4, ASAP3, ASB16, ASPM, ATAD2, ATAD5, ATF2, ATL3, ATOSB, ATP11A, ATP13A2, ATP1B3, ATP23, ATP2B1, ATP5MJ, ATP6V0A4, ATP6V1C1, ATXN1, AVPR1A, AXIN1, AZU1, B4GALT6, BACE1, BAG1, BAHCC1, BAHD1, BASP1, BATF, BBLN, BBOF1, BCAN, BCL2A1, BDNF, BEX3, BFSP1, BICD2, BIN1, BIN2, BMP10, BNIP3, BPI, BRCA2, BRPF3, BST1, BTBD19, BTF3L4, BTLA, BTN3A2, C11orf21, C11orf87, C12orf57, C12orf75, C16orf54, C18orf54, C19orf38, C1orf116, C1orf162, C20orf203, C22orf39, C2orf69, C3orf52, C5AR1, C5AR2, C5orf24, C6orf47, C8G, CA11, CABLES1, CABP4, CABP5, CALB2, CALHM6, CALM2, CAMK2D, CAPN7, CARD16, CARD19, CARMIL1, CASD1, CASP1, CAV1, CAV2, CBFB, CBX3, CBX6, CBX8, CC2D1A, CCDC107, CCDC117, CCDC122, CCDC126, CCDC14, CCDC175, CCDC24, CCDC3, CCDC57, CCDC69, CCDC8, CCDC85C, CCDC88B, CCDC9, CCN2, CCNB2, CCND2, CCND3, CCNJ, CCS, CCSER2, CD109, CD151, CD1D, CD200R1, CD244, CD274, CD28, CD300A, CD37, CD68, CD7, CD96, CDC42BPA, CDC42EP3, CDH23, CDH6, CDHR1, CDIP1, CDK1, CDK14, CDK2AP1, CDKN2D, CEBPG, CELSR2, CENPC, CEP192, CEP76, CEP85L, CFAP20, CFH, CHIC1, CHN1, CHRNE, CHST10, CHST11, CHST12, CHST13, CHST15, CHST2, CHST8, CIC, CIDEB, CILK1, CIP2A, CISH, CKAP2, CKAP4, CKMT2, CLC, CLCC1, CLCN4, CLCN5, CLCNKA, CLEC12A, CLEC12B, CLEC1B, CLEC5A, CLGN, CLU, CMTM2, CNIH1, CNN1, CNOT7, CNTNAP2, COG5, COL11A1, COL1A1, COL1A2, COL23A1, COL4A1, COL4A2, COL4A5, COL6A3, COLEC12, COP1, COPE, COQ4, CPEB2, CPNE4, CPNE5, CPNE8, CPOX, CR1, CRACD, CREB3, CREB3L1, CREB5, CRIM1, CRISPLD1, CRYZ, CSF3R, CSRNP1, CST7, CTIF, CTNS, CTPS2, CTSS, CUL1, CYB561A3, CYB5D2, CYB5R3, CYYR1, DACH1, DAG1, DBI, DBN1, DBNL, DCAF16, DDAH2, DDHD1, DDHD2, DDIT4L, DEDD2, DEK, DENND2B, DENND3, DEPP1, DGAT2, DGKH, DGLUCY, DHCR7, DHRS11, DHX38, DIAPH2, DMD, DMXL2, DNAJB2, DNAJB6, DOCK1, DOCK11, DOCK4, DOCK6, DOK2, DOP1A, DOP1B, DPY19L4, DPYD, DRAP1, DSN1, DSTN, DTNA, DUSP16, DUSP19, DUSP5, DUSP6, DYNLT4, DYSF, DZIP1, E2F7, E2F8, EBF3, EBP, ECE1, ECSCR, EDIL3, EEA1, EEIG2, EFEMP2, EFS, EGFL6, EGLN1, EHBP1, EI24, EIF1AX, ELANE, ELAPOR2, ELMOD2, EMD, EMILIN1, EMP3, ENPP4, ENTPD1, ENTREP3, EOLA1, EPB41L2, EPB41L4A, EPDR1, EPHA5, EPHB3, EPN2, EPS8, ERBB4, ERN1, ESR2, ETS1, EVI2B, EVL, EXOC6B, EYA4, EZH2, F2RL3, FABP3, FADS1, FADS2, FAHD2B, FAM110B, FAM161A, FAM162A, FAM171A1, FAM194C, FAM20A, FAM3A, FAM43A, FAM53C, FAM91A1, FANCL, FARP1, FAT4, FBN2, FBXL15, FBXL4, FBXO21, FBXO32, FCGRT, FCHO2, FCN1, FDFT1, FDPS, FERMT2, FGF11, FGF2, FHDC1, FHL1, FHL2, FILIP1L, FIRRM, FKBP3, FKBP8, FLII, FLNA, FMNL1, FN1, FNDC4, FOLR1, FOSL1, FOSL2, FRAS1, FREM1, FRMD8, FRRS1, FRYL, FRZB, FSCN1, FSTL1, FTO, FUNDC2, FXYD1, FXYD5, FXYD7, FZD3, FZD6, G2E3, G6PD, GAB2, GABBR1, GABBR2, GALC, GALNT12, GALNT2, GAPDH, GAS2L3, GAS7, GATA1, GBE1, GCKR, GCNT1, GCNT2, GCNT4, GCOM1, GDA, GDPD5, GFI1B, GFRA1, GGT1, GGT7, GGTA1, GINM1, GJA1, GLIPR1, GLIS3, GLOD4, GLOD5, GLRX3, GLT1D1, GLUD2, GLUL, GM2A, GMPS, GNA11, GNAI1, GOLGA2, GOLGA8R, GP6, GP9, GPANK1, GPAT3, GPCPD1, GPI, GPR155, GPR158, GPR160, GPR176, GPSM3, GPX1, GPX3, GPX4, GRIK3, GRIK4, GRIK5, GRIPAP1, GRK3, GRM3, GSN, GSTA1, GSTA2, GSTA4, GSTK1, GSTM5, GSTT1, GTPBP2, GUCY1A1, GXYLT1, H2AZ1, H3C1, H4C1, H6PD, HABP4, HAUS2, HAUS6, HBA1, HBA2, HBD, HBE1, HBG1, HBG2, HBQ1, HCFC1, HCN1, HCN3, HDAC6, HDAC7, HDC, HDHD3, HEATR4, HEPH, HERC3, HEXB, HEXIM1, HFE, HGSNAT, HID1, HJURP, HJV, HLA-A, HLA-B, HLA-C, HLA-E, HLA-F, HLTF, HMGB2, HNRNPDL, HPRT1, HPS1, HS2ST1, HSBP1, HSD17B11, HSD17B12, HSD17B14, HSPA2, HSPB8, HSPG2, HYAL2, HYAL3, HYI, HYLS1, ICA1, IER5L, IFI30, IFIT1B, IGFBP3, IGSF11, IGSF3, IGSF6, IKBIP, IL16, IL17RE, IL18BP, IL18RAP, IL21R, IL27RA, IL2RB, IL32, IL4R, ILDR2, INF2, INHA, INHBA, INPP5D, INSIG1, INSYN2A, IPCEF1, IQGAP1, IRAG1, IRAK3, IRF9, IRX3, ISCA1, ISG20, ITGA11, ITGA2, ITGA2B, ITGA5, ITGA6, ITGA9, ITGB1BP2, ITPKB, ITPRID2, IVNS1ABP, JAG1, JAML, JCAD, JSRP1, JUND, JUP, KANK1, KANTR, KAT2B, KATNB1, KATNBL1, KAZN, KBTBD11, KCNA3, KCNAB2, KCNC2, KCND2, KCND3, KCNK6, KCNMB4, KCNN3, KCNQ4, KDR, KDSR, KIAA1549, KIAA1958, KIF19, KIF26B, KIF2A, KIF5A, KITLG, KLC4, KLF12, KLHL5, KRT18, LACTB, LACTB2, LAMP2, LAPTM4B, LAPTM5, LARGE1, LARP6, LAT, LAT2, LBH, LCP2, LDB3, LDHA, LDLR, LDLRAD3, LDLRAP1, LEF1, LEFTY1, LEFTY2, LGALS12, LGALS3BP, LGI4, LIMD2, LIN7A, LIN7C, LIN9, LIPE, LIPH, LMNA, LMO2, LMTK3, LNX1, LOXHD1, LPCAT2, LPIN1, LPIN2, LRBA, LRIG1, LRP10, LRP4, LRRC10, LRRC25, LRRC32, LRRC4, LRRC57, LRRCC1, LRRK1, LRRK2, LRRN2, LRRN4, LRRTM4, LSAMP, LSP1, LSR, LSS, LTA4H, LTBP2, LURAP1L, LXN, LY6G6F, LYL1, LYPLA1, LYZ, MAB21L2, MACC1, MADD, MAEL, MAF, MAGEA11, MAGED1, MAGI2, MAGIX, MAML2, MAP1A, MAP3K8, MAP4K1, MAPK11, MAPK12, MAPK13, MAPK3, MAPKAPK2, MARCHF4, MARCKS, MAST3, MBNL3, MCL1, MDFIC, MDK, ME1, MED12L, MED16, MED26, MEIS2, MERTK, METTL15, METTL9, MFGE8, MFSD2B, MFSD6, MGAT3, MGAT5B, MGST2, MICA, MICOS10, MID1IP1, MIEF2, MIER3, MIF, MIGA2, MINPP1, MISO1, MLLT3, MMD, MMP1, MMP15, MMP24OS, MOAP1, MOB2, MOB3B, MOB3C, MOV10, MPDU1, MPHOSPH9, MPL, MPO, MPP7, MPPED2, MPRIP, MPST, MPZL1, MRC2, MRPL28, MRPL41, MRPS14, MRTFA, MSI2, MSMO1, MSN, MTA3, MTAP, MTBP, MTCL1, MTHFD2, MTHFR, MTMR11, MUC1, MVD, MVK, MVP, MXRA8, MYBL1, MYBPH, MYBPHL, MYC, MYCT1, MYH9, MYL4, MYL9, MYLK3, MYO10, MYO18A, MYO19, MYO1G, MYO6, MYOM1, MYZAP, N4BP2, NABP1, NAMPT, NAPA, NAT9, NAV2, NBAS, NBPF3, NCAM1, NCF2, NCF4, NCOR2, NCR1, NDFIP2, NDRG2, NDST1, NDUFA13, NDUFB9, NEB, NECAB3, NEDD1, NEDD4L, NEDD9, NEK2, NEK3, NEMP1, NES, NFAM1, NFATC4, NFE2, NFIL3, NHERF1, NHLRC3, NIBAN1, NIBAN2, NID2, NIPAL3, NIPSNAP1, NKG7, NLGN2, NLRC3, NLRC4, NLRC5, NOD2, NOTCH3, NOVA1, NPC1L1, NPR3, NR6A1, NREP, NRG1, NRIP3, NRROS, NRSN2, NSDHL, NSMCE1, NT5C2, NT5E, NUCB1, NUDT19, NUDT21, NUMBL, NUP50, NUP54, NUP58, NUTM2D, NXT2, NYNRIN, OAT, OBSL1, OCIAD2, ODAD1, OFD1, OGDH, OLFM4, OLFML2A, OLR1, OPHN1, OPLAH, OR1J4, ORAI2, ORC3, OSBP2, OSBPL1A, OTUD5, P4HA2, PABPC4L, PADI4, PAM, PANK3, PANX1, PANX2, PAPPA, PAPSS2, PARP4, PARP8, PARPBP, PARVB, PATL1, PATL2, PBXIP1, PCBP2, PCDH10, PCDH20, PCDH7, PCYOX1L, PCYT2, PDCD6IP, PDE11A, PDE2A, PDE7A, PDE8B, PDGFB, PDIA5, PDLIM7, PDP2, PDS5B, PDZK1IP1, PECAM1, PELO, PF4, PF4V1, PGD, PGF, PGLYRP1, PGM1, PHACTR1, PHACTR2, PHACTR3, PHAF1, PHETA1, PHF23, PHF6, PHKA1, PIEZO1, PIGK, PIK3AP1, PILRA, PIM1, PIM2, PIP4P1, PITPNC1, PKIA, PKIG, PKM, PLA2G6, PLA2G7, PLBD1, PLCD3, PLCG2, PLCL1, PLD1, PLEKHA3, PLEKHA6, PLEKHA7, PLEKHF1, PLEKHO1, PLEKHO2, PLP2, PLPPR3, PLSCR4, PLXNA3, PLXNC1, PMPCB, PNCK, PNKD, PNMA1, PNP, PNPLA3, PNPLA7, PNPO, POFUT2, POFUT3, POGK, POLD4, POLR2E, POLR2L, POLR3A, POMT1, POMT2, POTEE, POTEJ, POU2F1, PPARD, PPARG, PPCDC, PPID, PPIE, PPIL4, PPM1H, PPM1K, PPP1CC, PPP1R12C, PPP1R14A, PPP1R16B, PPP1R3B, PPP3CA, PPP4R1, PPP6R1, PRAM1, PRDM1, PRDX2, PRDX5, PRICKLE2, PRKAR1B, PRKCI, PRKCQ, PRKD3, PRKG1, PRMT2IP, PRMT7, PROCR, PROKR1, PRR11, PRR29, PRTG, PRTN3, PRXL2A, PSAT1, PSD4, PSMB9, PSRC1, PSTPIP1, PTAFR, PTCH1, PTGDR, PTGDR2, PTGIR, PTGS1, PTH2, PTK2B, PTP4A1, PTPA, PTPN22, PTPN6, PTPRC, PTPRF, PTTG1, PXDN, PYCR2, QPRT, QSER1, RAB23, RAB24, RAB30, RAB37, RAB3D, RAB8B, RAB9B, RABAC1, RABGAP1L, RAC2, RAD18, RAMP1, RAPGEF5, RASGEF1A, RASSF2, RASSF5, RBAK, RBCK1, RBM43, RBMS1, RBMS3, RBPMS2, RCAN3, RDH10, RDH13, RDX, RECQL5, REEP5, RFTN1, RFX1, RGCC, RGL1, RGS12, RGS18, RGS3, RHBDL3, RHCE, RHOBTB2, RHOBTB3, RHOC, RHOU, RIMKLB, RIN3, RINL, RMND5B, RND1, RNF19B, RNF208, RNF213, RNF215, RNF217, RNF38, RNFT1, RNPEP, ROGDI, RPN1, RPS13, RPS24, RPS6KA3, RPS6KA5, RPS6KC1, RSL24D1, RSPH1, RSPH9, RTF1, RTKN2, RTL8B, RTN2, RTN4, RUBCN, RUFY1, RUFY3, RUFY4, RUNX1, RXRA, RYBP, RYR3, S100A13, S100A4, S100A6, S100B, SACK1F, SAMD1, SAMD8, SAMSN1, SASH1, SATB2, SAXO6, SBF2, SBNO2, SCAMP5, SCARB1, SCART1, SCYL1, SDC4, SDF2L1, SEC11C, SEC14L2, SEC14L5, SEL1L3, SELPLG, SEMA3E, SEMA4B, SEMA5A, SEMA6A, SEMA7A, SEPTIN11, SEPTIN5, SERPINB1, SERPINE1, SERPING1, SETD9, SH2B2, SH2D2A, SH3BGRL3, SH3GL1, SH3GL3, SH3GLB1, SH3KBP1, SH3PXD2B, SH3RF1, SH3TC2, SHC1, SHPK, SIAE, SIDT2, SIGLEC11, SIGLEC12, SIGLEC16, SIGLEC5, SIK1, SIK3, SLA2, SLC10A3, SLC16A7, SLC18A3, SLC22A17, SLC25A1, SLC25A15, SLC25A23, SLC25A24, SLC25A30, SLC27A4, SLC28A3, SLC29A2, SLC2A11, SLC2A13, SLC30A2, SLC38A5, SLC39A10, SLC39A3, SLC39A7, SLC44A1, SLC46A3, SLC50A1, SLC5A10, SLC67A1, SLC68A1, SLC6A11, SLC6A15, SLC6A4, SLC6A8, SLC7A5, SLC8A3, SLC9A6, SLF2, SLITRK4, SLX4, SMAD1, SMAD5, SMC2, SMC4, SMC5, SMCHD1, SMIM1, SMIM8, SMOX, SMTN, SNAPC1, SNCA, SNPH, SNRPB2, SNTA1, SNX4, SOCS3, SORT1, SOS2, SOX18, SP6, SP8, SPANXN4, SPATA13, SPATA7, SPATS2, SPDYC, SPIN1, SPINT2, SPN, SPNS2, SPOCD1, SPRYD3, SPSB4, SPTAN1, SQOR, SRC, SREBF1, SREBF2, SRL, SSH2, ST3GAL4, ST6GALNAC4, STAB1, STARD13, STARD4, STARD8, STAT3, STEAP3, STMN1, STMN3, STS, STUM, STX1A, STXBP1, SULT1C4, SURF4, SUSD3, SV2A, SWI5, SYNE1, SYNE2, SYNM, SYPL1, TACC2, TAFA2, TAGAP, TAL1, TAOK1, TAP2, TBC1D10B, TBC1D13, TBC1D17, TBC1D4, TBC1D8, TBX18, TBX3, TCEAL3, TCHH, TDRKH, TECTA, TENM1, TEP1, TESC, TET1, TFAM, TFAP2B, TFEC, TFR2, TGM2, TGM5, THAP12, THRB, TIAM2, TIFA, TK2, TKFC, TLE1, TLN2, TM7SF2, TM9SF3, TMEM106C, TMEM116, TMEM117, TMEM128, TMEM135, TMEM150C, TMEM164, TMEM170B, TMEM233, TMEM41B, TMEM44, TMEM63A, TMEM67, TMEM71, TMPRSS13, TMSB15A, TMSB4Y, TMX3, TNFAIP8, TNFRSF11A, TNFRSF1B, TNFSF10, TNFSF13B, TNFSF4, TNK2, TNNI3, TNNT1, TNRC6C, TNS1, TNXB, TOMM40L, TOPBP1, TPI1, TPM1, TPM2, TPM4, TPSAB1, TRAF1, TRAFD1, TRAM2, TRIM10, TRIM15, TRIM35, TRIM38, TRIM41, TRIM58, TRIM66, TRIM67, TRPS1, TRPT1, TRPV2, TRUB2, TSC22D3, TSC22D4, TSEN15, TSHZ3, TSN, TSPAN12, TSPAN32, TSPAN33, TSPYL2, TST, TTC39B, TTC39C, TTF1, TTL, TTLL1, TTLL7, TTN, TTYH3, TUBA1A, TUBA1C, TUBA4A, TUBAL3, TUBB1, TUBB3, TXNDC12, TXNL4B, TYROBP, UACA, UBAC1, UBE2I, UBN2, UBOX5, UBR7, UBXN11, UBXN6, UCP2, UNC13A, UNC79, UROD, USF1, USP1, USP20, UTRN, VANGL2, VASH1, VAV3, VCAM1, VCAN, VDR, VEGFA, VIL1, VMA21, VMP1, VPS37C, VRK1, VSIR, VWA1, VWA3B, VWA8, VWF, WASF3, WBP2, WDFY2, WDHD1, WDR76, WFDC1, WHR1, WIPI1, WNT11, WRNIP1, XPO1, XPOT, XRCC4, XYLT2, YEATS4, YIF1A, YIF1B, ZBED11, ZC3H14, ZC3H4, ZC3HAV1, ZCCHC14, ZDHHC20, ZER1, ZFP14, ZFP3, ZFP57, ZFP69B, ZFP90, ZFPM1, ZFYVE21, ZFYVE9, ZGRF1, ZHX3, ZMAT5, ZMYND11, ZNF124, ZNF132, ZNF136, ZNF141, ZNF221, ZNF254, ZNF28, ZNF346, ZNF347, ZNF354B, ZNF385B, ZNF395, ZNF43, ZNF433, ZNF506, ZNF563, ZNF584, ZNF595, ZNF611, ZNF639, ZNF668, ZNF670, ZNF672, ZNF677, ZNF678, ZNF680, ZNF704, ZNF711, ZNF730, ZNF766, ZNF768, ZNF771, ZNF827, ZNF836, ZNF84, ZNF850, ZNF875, ZNF91, ZNF92, ZNF93, ZSCAN12, ZSCAN23, ZWILCH, ZYX
